Paper: PMC9734063
Gene lists read by software from the paper's tables and supplementary files (Rummagene). Names were converted to human gene symbols, whatever the organism studied; row order is not kept.

Column: 41380_2022_1725_MOESM3_ESM.xlsx-TS24-Unnamed_7
Caption: reduction in immobility compared to control animals (P-val < 0.05, Fig. 1b, Supplementary Table **TS1**)  Supplementary Tables
Genes (39): ACTB ADORA1 ALDOA APP CAMK1D CHCHD10 CISD1 CKB COX5B CPE DOCK4 ETV1 FADS2 FKBP4 GPM6A GRM4 HCFC1R1 HK1 KIF26B KLC2 MAP1A MAP2K7 NDUFS7 OTUB1 PPME1 PRKAR1B PRNP PTOV1 SEZ6L STMN1 SYN1 THY1 TKT TSC22D1 TUBA4A TUFM UBE2J2 VAPA ZBTB4
